Paper: PMC10629087
Gene lists read by software from the paper's tables and supplementary files (Rummagene). Names were converted to human gene symbols, whatever the organism studied; row order is not kept.

Column: 13578_2023_1145_MOESM1_ESM.docx-1-Gene
Caption: established a chemically defined differentiation protocol for neural crest cells (NCCs) from hESCs (Fig. **S1**)  Supplementary Material 1. Additional file 1. Figure S1. Generation of NCCs from multiple hESC lines. Figure S2. Differentiation of multiple hESC-derived NCCs into multiple iCECs. Figure S3. Global expression profiles of the cells during iCECs differentiation of hESCs. Figure S4. In vivo tracing of iCECs. Figure S5. Establishment of animal model of corneal endothelial dysfunction. Figure S6. Transplanted iCECs was observed in different areas of cornea. Figure S7. Analysis of iCEC products survival in the graft group 28 days after surgery. Figure S8. SB431542 can rescue iCECs fibrosis. Table S1. Quality control and in-process tests for the manufacturing of iCECs. Table S2. Primers used for qPCR. Table S3. List of antibodies used in FACS. Table S4. Antibodies used in Immunofluorescence Staining
Genes (10): AQP1 B3GAT1 CDH2 GAPDH NANOG NGFR POU5F1 SOX10 TFAP2A TJP1
